Paper: PMC8870024
Gene lists read by software from the paper's tables and supplementary files (Rummagene). Names were converted to human gene symbols, whatever the organism studied; row order is not kept.

Column: HEP4-6-561.nxml--Upstream_Regulator
Caption: The gene‐expression data from the naïve AEG‐**1**  Upstream Regulators of Differentially Expressed Genes in AEG‐1‐L24K/L25H HepatocytesPPARAPirinixic acid (PPARα agonist)Benzafibrate (PPARα agonist)Fenofibrate (PPARα agonist)Cholic acidERBB2RAF1EGFRERK1/2MAP2K1RABL6PD98059 (MEK/ERK inhibitor)LY294002 (PI3K/Akt inhibitor)Let‐7 (miRNA targeting RAS)Genistein (EGFR inhibitor)HGFVEGFEGLNCCND1E2F1FOXM1CDKN1ACDKN2ASMARCB1MethapyrileneTBX2MITFmiR‐124‐3pF2 (thrombin)F2R (thrombin receptor)NFE2L2LPSNFkB (complex)RELAIFNGCSF2DexamethasoneTriamcinolone acetonideValproic acidKDM5B
Genes (22): CCND1, CDKN1A, CDKN2A, CSF2, E2F1, EGFR, ERBB2, FOXM1, HGF, IFNG, IRF6, KDM5B, MAP2K1, MITF, NFE2L2, PPARA, RABL6, RAF1, RELA, SMARCB1, TBX2, VEGFA
